Gene lists read by software from the paper's tables and supplementary files (Rummagene). Names were converted to human gene symbols, whatever the organism studied; row order is not kept.

Genes (6): ACTB B2M GAPDH HPRT1 TUBB UBC
Column: BMRI2016-8367063.nxml--geNorm; BMRI2016-8367063.nxml--Comprehensive_ranking_mean_rank_value
Caption: ranking results from the four algorithms, we obtained a comprehensive ranking of reference genes (**Table 2**)  Comprehensive ranking of reference genesRPL-13AYWHAZHPRT1EF-1αUBC18sRNAB2MTUBBGAPDHACTB

Genes (7): ACTB B2M GAPDH HPRT1 TUBB UBC YWHAZ
Column: BMRI2016-8367063.nxml--NormFinder; BMRI2016-8367063.nxml--BestKeeper; BMRI2016-8367063.nxml--Variation_of_raw_Ct_values
Caption: ranking results from the four algorithms, we obtained a comprehensive ranking of reference genes (**Table 2**)  Comprehensive ranking of reference genesRPL-13AYWHAZHPRT1EF-1αUBC18sRNAB2MTUBBGAPDHACTB

Paper: PMC4812220
